Gene lists read by software from the paper's tables and supplementary files (Rummagene). Names were converted to human gene symbols, whatever the organism studied; row order is not kept.

Genes (23): CCL1, CCL2, CCL3, CCL4, CCL5, CCL8, CXCL10, CXCL8, CXCL9, ICAM1, IFNG, IL10, IL11, IL13, IL15, IL17A, IL2, IL3, IL4, IL6, IL7, LTA, TNF
Column: Table_3.DOCX-0-Unnamed_0; Table_2.DOCX-0-Unnamed_0; Table_4.DOCX-0-Unnamed_0; Table_5.DOCX-0-Unnamed_0
Caption: Click here for additional data file

Paper: PMC5385462
